Paper: PMC5593526
Source: Rummagene, which extracts columns of genes from supplementary tables. Genes are given as human symbols even where the study used another organism, and not in the table's order.

Column: oncotarget-08-55821-s005.xlsx-Sheet1-Supplementary_Table_4_A_list_of_p53-mediated_genes
Caption: (http://www.targetgenereg.org/) [36]. For this analysis, 183 previously reported genes were classified into p53-induced genes (**Supplementary Table S4**)
Genes (207): ACTA2, ADCYAP1, ADGRB1, ADORA2B, AEN, AIFM1, AIFM2, AK1, ALDH4A1, APAF1, ARID3A, ASF1B, ATF3, AURKB, BAD, BAX, BBC3, BCL2L14, BCL6, BDKRB2, BID, BIRC5, BNIP3L, BTG2, CASP1, CASP10, CASP6, CASP8, CAV1, CCNA2, CCNB1, CCNB2, CCNG1, CCNK, CD82, CDC20, CDCA3, CDCA8, CDIP1, CDKN1A, CENPA, CEP55, CHMP4C, CKAP2, CLCA2, CLIC4, COL18A1, COL4A1, COP1, CPT1C, CRYAB, CST3, CTSD, CX3CL1, CYP4F3, DDB2, DDIT4, DDR1, DKK1, DRAM1, DUSP1, DUSP11, DUSP2, DUSP5, DUSP6, EDA2R, EDN2, EEF1A1, EGFR, EI24, EIF2AK2, EPHA2, FANCC, FAS, FBXW7, FDXR, GADD45A, GDF15, GLS2, GML, GPX1, GSDME, HGF, HIC1, HMGB2, HRAS, ICAM1, IER5, IGFBP3, IGFBP7, IRF2BP2, IRF5, IRF7, ISCU, KIF11, KIF23, KLLN, KRT15, KRT8, LASP1, LCE1A, LCE1B, LCE1C, LCE1E, LCE1F, LIF, LMNB1, MCM5, MDM2, MET, MKI67, MLH1, MMP2, MSH2, NCF2, NDC80, NDRG1, NINJ1, NLRC4, NOTCH1, NUF2, NUSAP1, P2RX6, PADI4, PBK, PCBP4, PCNA, PDRG1, PERP, PHLDA3, PIDD1, PKD1, PLAGL1, PLK1, PLK2, PLK3, PMAIP1, PML, PMS2, PPM1J, PRC1, PRDM1, PRKAB1, PRKN, PTEN, PTP4A3, PYCARD, RABGGTA, RACGAP1, RAP2B, RB1, RBM38, RCHY1, RGS14, RHOC, RNF144B, RPS27L, RRM2, RRM2B, S100A2, S100A9, SCN3B, SEMA3B, SEMA3F, SERPINB5, SERPINE1, SESN1, SFN, SH2D1A, SHISA5, SLC19A2, SLC2A9, SPP1, STAG1, STEAP3, SULF2, TAP1, TFAP2A, TFAP2C, TGFA, TIGAR, TNFRSF10A, TNFRSF10B, TNFRSF10C, TNFRSF10D, TOP2A, TP53, TP53AIP1, TP53I11, TP53I3, TP53INP1, TP53TG5, TP63, TP73, TRAF4, TRIAP1, TRIM22, TRIM3, TSC2, TYRP1, UBE2C, UNC5A, UNC5B, VCAN, VDR, ZMAT3, ZNF365

Column: oncotarget-08-55821-s005.xlsx-Sheet1-Unnamed_1
Caption: (http://www.targetgenereg.org/) [36]. For this analysis, 183 previously reported genes were classified into p53-induced genes (**Supplementary Table S4**)
Genes (204): ACTA2, ADCYAP1, ADGRB1, ADORA2B, AEN, AIFM1, AIFM2, AK1, ALDH4A1, APAF1, ARID3A, ASF1B, ATF3, AURKB, BAD, BAX, BBC3, BCL2L14, BCL6, BDKRB2, BID, BIRC5, BNIP3L, BTG2, CASP1, CASP10, CASP6, CASP8, CAV1, CCNA2, CCNB1, CCNB2, CCNG1, CCNK, CD82, CDC20, CDCA3, CDCA8, CDIP1, CDKN1A, CENPA, CEP55, CKAP2, CLCA2, CLIC4, COL18A1, COL4A1, COP1, CPT1C, CRYAB, CST3, CTSD, CX3CL1, CYP4F3, DDB2, DDIT4, DDR1, DKK1, DRAM1, DUSP1, DUSP11, DUSP2, DUSP5, DUSP6, EDA2R, EDN2, EEF1A1, EGFR, EI24, EIF2AK2, FANCC, FAS, FBXW7, FDXR, GADD45A, GDF15, GLS2, GML, GPX1, GSDME, HGF, HIC1, HMGB2, HRAS, ICAM1, IER5, IGFBP3, IGFBP7, IRF2BP2, IRF5, IRF7, ISCU, KIF11, KIF23, KLLN, KRT15, KRT8, LASP1, LCE1A, LCE1B, LCE1C, LCE1E, LCE1F, LIF, LMNB1, MCM5, MET, MKI67, MLH1, MMP2, MSH2, NCF2, NDC80, NDRG1, NINJ1, NLRC4, NOTCH1, NUF2, NUSAP1, P2RX6, PADI4, PBK, PCBP4, PCNA, PDRG1, PERP, PHLDA3, PIDD1, PKD1, PLAGL1, PLK1, PLK2, PLK3, PMAIP1, PML, PMS2, PPM1J, PRC1, PRDM1, PRKAB1, PRKN, PTEN, PTP4A3, PYCARD, RABGGTA, RACGAP1, RAP2B, RB1, RBM38, RCHY1, RGS14, RHOC, RNF144B, RPS27L, RRM2, RRM2B, S100A2, S100A9, SCN3B, SEMA3B, SEMA3F, SERPINB5, SERPINE1, SESN1, SFN, SH2D1A, SHISA5, SLC19A2, SLC2A9, SPP1, STAG1, STEAP3, SULF2, TAP1, TFAP2A, TFAP2C, TGFA, TIGAR, TNFRSF10A, TNFRSF10B, TNFRSF10C, TNFRSF10D, TOP2A, TP53, TP53AIP1, TP53I11, TP53INP1, TP53TG5, TP63, TP73, TRAF4, TRIAP1, TRIM22, TRIM3, TSC2, TYRP1, UBE2C, UHRF1, UNC5A, UNC5B, VCAN, VDR, ZMAT3, ZNF365

Column: oncotarget-08-55821-s006.xlsx-Table_S5-Supplementary_Table_5_Primer_sequences_used_for_qPCR_analysis
Caption: was calculated as 2-ΔΔCt according to the manufacturer’s protocol. Primer sequences are listed in **Supplementary Table S5**
Genes (45): ASF1B, AURKB, BIRC5, CCNA2, CCNB1, CCNB2, CDC20, CDCA3, CDCA8, CDT1, CENPA, CEP55, DOCK2, DOK3, E2F2, ETS1, FAS, FCHO1, FMNL1, GRK6, HMGB2, ITGAE, KIF11, KIF23, LCP1, LMNB1, MCM5, MKI67, NCAPD2, NDC80, NRM, NUF2, NUSAP1, PBK, PIK3CD, PLK1, PRC1, RACGAP1, RRM2, SLA, SMC4, STK17B, TOP2A, UBE2C, UHRF1
